Source: Rummagene, which extracts columns of genes from supplementary tables. Genes are given as human symbols even where the study used another organism, and not in the table's order.

Genes (8): ACTA1, KCNH1, NEGR1, NIBAN1, PHGDH, PODN, TGFB2, VCAM1
Column: pone.0073231.s003.docx-0-HSA1
Caption: the coding sequences for 8 active and 5 silenced genes were marked. Figure 7 (**Table S1**)  Annotation of differentially expressed (myoblast vs. myocytes) transcripts on HSA1, HSA3, HSA7, HSA11, HSA12, HSA17 and HSAX. (DOCX)  Click here for additional data file

Genes (9): ASPM, GPSM2, ID3, ITGA10, NTNG1, PTPN22, PTPRU, STMN1, TNFRSF1B
Column: pone.0073231.s003.docx-0-HSA1_1

Genes (6): CCDC80, CLDN1, FLNB, LMCD1, MTHFD2, TMEM45A
Column: pone.0073231.s003.docx-0-HSA3

Genes (8): ARHGEF3, CDCP1, DCBLD2, MAPKAPK3, NCEH1, TIPARP, TMEM158, TRH
Column: pone.0073231.s003.docx-0-HSA3_1

Genes (6): ASNS, CACNA2D1, CYP51A1, ELN, INHBA, LANCL2
Column: pone.0073231.s003.docx-0-HSA7

Genes (5): FXYD6, LPXN, MMP1, NRIP3, SLC43A3
Column: pone.0073231.s003.docx-0-HSA11_1

Genes (7): A2M, ALDH1L2, CCND2, EPYC, MGP, NTN4, PAWR
Column: pone.0073231.s003.docx-0-HSA12

Genes (8): ABTB3, CIT, HMGA2, KNTC1, MYF5, NEMP1, TBX3, TMEM132B
Column: pone.0073231.s003.docx-0-HSA12_1

Genes (8): ABCA6, ANKFN1, CACNB1, GAS7, MYH2, MYH3, MYH8, XAF1
Column: pone.0073231.s003.docx-0-HSA17

Genes (6): ARRB2, CD68, EVI2A, PITPNC1, SPAG5, TOP2A
Column: pone.0073231.s003.docx-0-HSA17_1

Paper: PMC3760906
